Paper: PMC3259262
Source: Rummagene, which extracts columns of genes from supplementary tables. Genes are given as human symbols even where the study used another organism, and not in the table's order.

Column: v1.xml-Table_II-Unigene_Annotation
Genes (37): GRIA1, PPP1CC, PPP2R1A, NCSTN, HMGCR, GNAQ, IGF2, CAPN1, ARC, SNAP29, AQP1, ELAVL4, SYP, ADRA1B, PPP2CA, STX7, PRKCB, GRIA2, FMR1, GNB2, GALR1, FOSB, IGF1, MAOB, CCNE1, ELAVL1, RGS13, STARD3NL, CNR1, STX4, RGS2, ITPKA, CCND2, NRF1, GRIK4, SYN3, NR3C1

Column: v1.xml-Table_III-Unigene_Annotation_Gene
Genes (29): PPP1CC, GRIA1, PPP2R1A, PRKCB, SYP, SYN1, SLC6A1, GRIK5, SYN3, GRIP2, GRIA3, GRIN2B, STX7, GRIA4, SYNPO, GRIA2, GRIN1, STX4, SYNGR1, GRIP1, PPP2CA, STX1A, FOSB, SYT1, ARC, SNCA, SNAP29, GRIK4, GRIN2A
